Gene lists read by software from the paper's tables and supplementary files (Rummagene). Names were converted to human gene symbols, whatever the organism studied; row order is not kept.

Genes (5): CYP1A2, CYP2C19, CYP2C9, CYP2D6, CYP3A4
Column: ci4c02122_si_001.pdf-10-Unnamed_0

Paper: PMC12004515
